Paper: PMC7001005
Gene lists read by software from the paper's tables and supplementary files (Rummagene). Names were converted to human gene symbols, whatever the organism studied; row order is not kept.

Column: mmc2.xls-Foglio1-Unnamed_8
Caption: response, IL-10 anti-inflammatory activity, phosphatidylinositol 3-kinase (PI3K) pathways, and the p53 pathway (Figure 6; **Table S3**)  Table S3. Pathway Enrichment Analyses of Proteins Carried by EV-HLSCs
Genes (91): TNK2 IDE CXCL9 FN1 PPARG PDGFRA ITGAM INSR GMNN IL10 BMP7 C9 IL1R1 FGF10 GRP FGF16 CXCL12 IL7 S1PR1 PDGFRB CASR CKB HSD11B1 GSR BAX LYN IL11 GREM1 ITGAV MET LTA TGFB1 ABL1 UBB GAL CD40 FZD3 NPPB GDF3 EPHA4 FTL ADGRE5 PIK3R1 SLC2A1 ZAP70 NF1 IFNG IL33R ANGPT1 IL17RD PPP2R5C IL9 MST1 IRF6 DKK4 CALCA IL17A CREBBP FGF5 HCK HSPB1 MMP2 FSHB TPO MSTN FER GH1 FGA TNNC1 CHI3L1 POMC CD163 SELP IL6 FYN CDKN1A SHH BMP8B CXCL8 GDF9 TFRC FZD1 LDLR LHCGR APOC3 SERPINE1 APC LCK BTC IL1A HAMP

Column: mmc2.xls-Foglio1-Unnamed_9
Genes (78): FGFR1 CP IL1A CSF2 MSX1 PTGDR2 SLC2A1 PDGFRA CDKN1A FYN NRG3 SHH DKK4 CXCL8 IL2RG FSHB ITGAM CD40 INSR THBS2 CREBBP NF1 ITGAV ENG FZD1 CNTFR IL17RB FGF10 GADD45A PODXL ACE TGFB1 PIK3R1 PGR MMP2 LCK TEC LDLR FZD3 FN1 IL1R1 CCL2 IL11 MMP8 HAMP HCK BMP7 LHCGR GSR SERPINE1 HSPB1 ITK ERBB4 BTK IL21 IFNG FGA IL2RB C2 INS SLC2A2 CNTF ABL1 CSF3 APOA4 MSTN SLC2A3 CALCA UBB IL6 BAX CGA APC ZAP70 IL5 IL10RA PDGFRB PPARG

Column: mmc2.xls-Foglio1-Unnamed_10
Genes (63): CXCL9 LCK CREBBP FN1 FTL ANGPT1 LDLR IFNG GADD45A ABL1 IL1R1 IL5 HSPB1 CXCL8 ITK IL2RG ITGAV MET GH1 GSR PIK3R1 IL13RA1 PPARG INSR FZD3 PDGFRA GDF3 IL6 MMP20 CSF2 SERPING1 FGFR1 CSH1 FYN ITGAM FGF18 ERBB4 CCL2 APC PLG BAX BMP7 TGFB1 TNK2 KRT19 SLC2A1 CXCL2 CDKN1A CD40 IL17A CSF3 NRG3 MMP2 LTB SLC2A3 TSHB TNFRSF10B WT1 INS BTK PGR MSX1 IL17RD

Column: mmc2.xls-Foglio1-Unnamed_11
Genes (56): FZD3 TXNIP BAX NF1 CXCL8 CDKN1A TXK ORM1 SLC2A2 FGFR1 PODXL IL7 IL2RG MMP2 TNFRSF10B ERBB4 SELL TNFRSF10A ALDOC FST PIK3R1 TEC CXCL9 MST1 IL2 PLG IL6 BMP7 BTK CCL2 LDLR TNFRSF25 FOXN3 INS FN1 CGA MATK IFNG AGRP TGFB1 CTLA4 GADD45A SLC2A1 APC SERPINE1 IL1R1 IL10RA TPO CSF2 MET CD40 C2 FYN IL5 ABL1 INSR

Column: mmc2.xls-Foglio1-Unnamed_12
Genes (49): CXCL9 MMP2 GSR TNFRSF25 INSR PIK3R1 SLC2A1 FYN HSPB1 CCL2 TGFB1 CLU INS IRF6 KREMEN1 ABL1 FN1 C9 MET SAA1 DDR2 CNTF SERPINE1 BMP7 IL15 ITGAV CSF2 TNK2 FGF17 GADD45A SLC2A2 CCL4 SLC2A3 TNFRSF10B LCK IL5 BAX PPP2R5C SELE MST1 ERBB4 IL6 SLC2A5 EDA2R CXCL8 IFNG CXCL12 IL2RG PODXL

Column: mmc2.xls-Foglio1-Unnamed_13
Genes (40): MET LDLR CXCL2 PIK3R1 BTK CCL2 FGFR1 TGFB1 SLC2A5 ALDOC C2 BAX FGF5 SERPING1 THBS2 APOC3 SLC2A3 NTN1 IFNG IL23A ITGAV IL13 FGF17 SELE ENG FST IL15 NF1 CSF2 FYN CCL4 ALDOA IL2 LCK ANGPTL1 ITGAM MMP2 FN1 IL2RB SAA1

Column: mmc2.xls-Foglio1-Unnamed_14
Genes (32): PIK3R1 ADGRE5 CXCL8 FGFR1 INS CCL2 IL9 TAC1 IL2 FGF13 MSX1 FGF5 BNIP2 FST ALDOA LCK SLC2A3 FN1 PPP2R5C NTN1 SERPINE1 TNFSF4 GADD45A CCL19 FGF16 ITGAV PLG F13A1 MET IRF6 CXCL2 IL13

Column: mmc2.xls-Foglio1-Unnamed_15
Genes (24): FGF5 PIK3R1 IL2RG IL2 GDF5 CXCL2 IL1A SLC2A5 FGFR1 BMP7 MET ALDOA APC SERPINE1 FYN FGF16 IL13 EPHA3 PLG LDLR CTLA4 GADD45A FN1 BTK

Column: mmc2.xls-Foglio1-Unnamed_16
Genes (20): CCL17 FGF18 THBS2 FGFR1 FGF10 IL17A APC FTL PIK3R1 FGF16 CXCL2 IL2 SELP FYN LDLR INS TNFSF4 PPARG FGF20 CD59

Column: mmc2.xls-Foglio1-Unnamed_17
Genes (14): INS IL1A FGF20 CCL28 IL17A IFNG IL2 THBS2 FGF18 GREM1 SELE C2 ITGAV CTLA4

Column: mmc2.xls-Foglio1-Unnamed_18
Genes (10): IL1A FGF13 BAX CCL27 FGF20 C2 MET S100A8 IL6 PDGFRB

Column: mmc2.xls-Foglio1-Unnamed_19
Genes (9): PDGFRA BAX NF1 CCL2 IFNG CXCL12 IL5 FGF11 ITGAV

Column: mmc2.xls-Foglio1-Unnamed_20
Genes (9): FGF13 CCL4 ANGPT1 IL5 PGR PDGFRB CCL2 FGFR1 IFNG

Column: mmc2.xls-Foglio1-Unnamed_21
Genes (10): FGF11 LTB INSR PDGFRA EPHA3 IL7 CCL2 FGF10 FGFR1 IFNG

Column: mmc2.xls-Foglio1-Unnamed_22
Genes (6): C9 ANGPT1 FN1 FGF10 FTL FGFR1
